Paper: PMC8483915
Source: Rummagene, which extracts columns of genes from supplementary tables. Genes are given as human symbols even where the study used another organism, and not in the table's order.

Column: SCI2021-5560872.nxml--Target_gene
Caption: being used as a normalization control. Primers used in this analysis are shown in **Table 1**  RT-PCR primers for the target genesDMP1DSPPBSPRUNX2GAPDH
Genes (5): DMP1 DSPP GAPDH IBSP RUNX2
